Source: Rummagene, which extracts columns of genes from supplementary tables. Genes are given as human symbols even where the study used another organism, and not in the table's order.

Genes (269): ABCA7, ABI3BP, ADAM33, ADAMTS7, ADAMTSL5, ANKRD20A1, APOL4, ARL17B, ARL2, ASPSCR1, ATP5IF1, B4GALNT4, B4GALT2, BAG6, BCAN, BCL7A, BHLHA9, BHLHE23, C19orf25, C19orf44, C1orf226, CACNA2D3, CAST, CC2D1B, CCL2, CCNB3, CCP110, CD276, CD7, CDT1, CDV3, CECR2, CEP76, CEP85L, CHD1, CIT, CITED1, CLDN9, CLPTM1L, CMTM5, CNTN4, COL6A6, CRELD2, CRIP1, CRTC1, CSH2, CTAG1A, CTBP1, CTNNBIP1, DBH, DBX1, DDX49, DEFA4, DENND3, DFFB, DHX34, DLK1, DNAAF2, DPM2, DRAM1, DUSP15, DUX4, DYRK1B, ECHDC3, EDN1, EMILIN1, EPB41L1, ESRRA, EWSR1, FAAP20, FABP1, FAHD1, FAM169A, FBRSL1, FERD3L, FGF3, FGFR4, FLI1, FOXC2, FOXP4, FRY, GALK1, GATAD2A, GNAO1, GNAS, GOLGA6L6, GPALPP1, GPR149, GPR150, GPR25, GSC2, H2AC20, H2AC21, H2BC18, H3C13, HACE1, HBG1, HIPK2, HMG20B, HMGA2, HMX1, HOXA10, HOXA7, HTR3A, IER2, IER5L, ING3, INTS1, IP6K1, ISYNA1, ITFG2, ITPA, IVL, JSRP1, JUND, KIAA1210, KIFC1, KLF16, KLF2, KLHL34, KRT17, KRTAP3-1, LCE1A, LCE1D, LCE3B, LGALS7, LGTN, LHFPL5, LOC730098, LONP1, LPCAT1, LPCAT2, LRRC1, LSM14B, LTB4R2, LTV1, LUC7L, MAGEA11, MANEAL, MAP2K7, MAP7D3, MAPK13, MCHR2, MDM4, MEX3D, MGAT5B, MMP17, MORN3, MRPS25, MSMO1, MTCH2, MTURN, MVK, MYOT, NABP2, NACC1, NAMPT, NBPF1, NCF1, NIBAN3, NICOL1, NKX1-2, NKX2-5, NPRL2, NSRP1, NSUN6, NT5C1B, NT5C3B, NUBP2, NUTM2F, PACSIN2, PAEP, PANX2, PCGF6, PCSK1N, PDZD4, PEDS1, PGD, PIF1, PKIG, PLAU, PNISR, POC1B, POU3F3, PPARD, PPP6R2, PQBP1, PROSER2, PSME3IP1, PTH2, PTMA, PTPN20, PURG, QTRT1, RAB11FIP1, RASSF7, RBM10, RCVRN, RDH13, REX1BD, RFXANK, RHBDD3, RHBDF1, RHD, RMDN2, RNF166, ROR2, RPL10L, RPL13A, RPL22, SAA4, SAT1, SAV1, SBK2, SCARF2, SCGB3A1, SCML1, SCN1B, SEMA4A, SF3A2, SHROOM1, SHROOM3, SLC10A2, SLC13A2, SLC22A23, SLC2A6, SLC67A1, SLFNL1, SMIM15, SORBS2, SP8, SPATA2L, SPP1, SPSB1, SRD5A2, SRRM3, STAG3, TBC1D10B, TDRD1, TFDP3, THSD1, TINAGL1, TLE2, TMEM160, TMEM184A, TMEM38A, TNFSF11, TNNI2, TONSL, TPRA1, TRAF3, TRIM36, TRIM8, TRMT1, TUSC1, TYMP, UNCX, VAPB, VRK1, WDR31, YJEFN3, ZFTA, ZNF205, ZNF316, ZNF32, ZNF467, ZNF593, ZNF780A, ZPLD1
Column: oncotarget-09-14456-s002.docx-0-Unnamed_0
Caption: genes were altered in the PTEN KD/TE cell line, 260 upregulated and 83 downregulated (**Supplementary Table 1**)

Paper: PMC5865682
